Paper: PMC9861718
Source: Rummagene, which extracts columns of genes from supplementary tables. Genes are given as human symbols even where the study used another organism, and not in the table's order.

Column: vaccines-11-00165.nxml--Target
Caption: and evaluated as targets for CAR T therapy to treat T-cell malignancies (Figure 3B, **Table 1**)  Potential targets for immunotherapy of T-cell malignanciesCD7CD5CD4CD3CD1aTRBC1CD37CDR3CD30CD99
Genes (6): CD37 CD4 CD5 CD7 CD99 TNFRSF8
